Source: Rummagene, which extracts columns of genes from supplementary tables. Genes are given as human symbols even where the study used another organism, and not in the table's order.

Genes (7): HTRA2, KCNJ11, ENDOG, CACNA1A, PPARD, AIFM1, API5
Column: 2121.nxml--Name_of_primary_orthologous_group
Caption: Nine Pfam domains were studied (see details in **Table 1**)  Pfam domains selected for studyAIFAPI5BIBIRCaspase/MetacaspaseENDOGNUC1OMI

Paper: PMC5982838
